Paper: PMC11641927
Gene lists read by software from the paper's tables and supplementary files (Rummagene). Names were converted to human gene symbols, whatever the organism studied; row order is not kept.

Column: ijms-25-13163.nxml-Table_3-Antigen
Genes (5): CD8A IL17A CD4 IL4 KLRB1
